Paper: PMC11909972
Source: Rummagene, which extracts columns of genes from supplementary tables. Genes are given as human symbols even where the study used another organism, and not in the table's order.

Column: 12865_2025_Article_702.nxml-Table_1-Symbol
Genes (39): AJAP1, CA1, CACNA1E, CDK1, CLEC4F, COL26A1, DACH1, DYNLT1, EPHA2, FCGBP, FCGR1A, GAB4, HPD, HPGD, HS3ST5, HTR3A, IGFBP2, IL10, KIR2DL2, KIR2DS2, KRT5, KRT86, LOC102723475, LRRC26, LRRN1, NDNF, NRCAM, OPLAH, PLD4, PRSS35, RGL4, SAMSN1, SHANK1, SIAH3, SLC7A3, SLCO4A1, TNFAIP6, TWIST2, ZMAT4

Column: 12865_2025_Article_702.nxml-Table_1-Ensembl_ID
Genes (35): AJAP1, CA1, CACNA1E, CDK1, CLEC4F, COL26A1, DACH1, DYNLT1, EPHA2, FCGR1A, GAB4, HPD, HPGD, HS3ST5, HTR3A, IGFBP2, IL10, KRT5, KRT86, LOC102723475, LRRC26, LRRN1, NDNF, NRCAM, OPLAH, PLD4, PRSS35, RGL4, SAMSN1, SHANK1, SIAH3, SLC7A3, SLCO4A1, TNFAIP6, ZMAT4
